Paper: PMC8546419
Gene lists read by software from the paper's tables and supplementary files (Rummagene). Names were converted to human gene symbols, whatever the organism studied; row order is not kept.

Column: main.nxml--Unnamed_0
Caption: of each criterion are computed with the help of Eqs. (3)–(5) as shown in **Table 8**  The weights of criteriaC1C2C3C4C5C6C7
Genes (6): C4A C3 C5 C2 C6 C7
